Source: Rummagene, which extracts columns of genes from supplementary tables. Genes are given as human symbols even where the study used another organism, and not in the table's order.

Genes (18): NAIP TNFRSF1A BCL2L14 BCL2L10 LTB TNFSF10 TRADD BAX HRK BAK1 BOK BCL2L11 DEDD2 BNIP3 XIAP BCL2 LTA BIRC5
Column: 1756-8722-5-53.nxml--Gene_identification
Caption: resulted up-regulated in this patient (14/18 = 78%, pro-apoptotic), and only 3 genes down-regulated (**2**)  Results from Quantitative RT-PCR assays in pt #12 (the test patient)BAK1BAXBCL2BIMBCL2L14BIRC1BIRC4BIRC8BNIP3BOKCASPASE-5DEDD2HRKLTALTBTNFRSF1ATRAILTRADDBCL2L10BIRC5BIRC7-LIVIN

Paper: PMC3465246
